Paper: PMC8042650
Gene lists read by software from the paper's tables and supplementary files (Rummagene). Names were converted to human gene symbols, whatever the organism studied; row order is not kept.

Column: main.nxml--Unnamed_2
Caption: across the cell lines from the linear model of melanoma progression. Tsoi et al. (**2**)  Prognostic and biological significance of melanoma metastasis signatureHuman OrthologGAS6PCK2ANXA6RUNX3PDGFBZBTB16NKD2VDRTIAM2AHNAKRAB27BKRT10MAFANK3GSNFGFR2FAM107BCASP1SCARA5TAGLN2KLF4KSR1PLP2FAM180APTPRFGAS1ARHGAP22POU4F1TAF9BARNT2ZNF532TUBG2CMTM5GPR143GBE1SLC25A13NETO2GJA3FAM178BCCNG1TSPAN10INSCFSTL1
Genes (43): AHNAK ANK3 ANXA6 ARHGAP22 ARNT2 CASP1 CCNG1 CMTM5 FAM107B FAM178B FAM180A FGFR2 FSTL1 GAS1 GAS6 GBE1 GJA3 GPR143 GSN INSC KLF4 KRT10 KSR1 MAF NETO2 NKD2 PCK2 PDGFB PLP2 POU4F1 PTPRF RAB27B RUNX3 SCARA5 SLC25A13 TAF9B TAGLN2 TIAM2 TSPAN10 TUBG2 VDR ZBTB16 ZNF532
